Paper: PMC13587950
Gene lists read by software from the paper's tables and supplementary files (Rummagene). Names were converted to human gene symbols, whatever the organism studied; row order is not kept.

Column: ADVS-13-e20426-s001.docx-0-Gene_symbol
Genes (5): WT1, PODXL, NPHS2, SYNPO, PTPRO

Column: ADVS-13-e20426-s001.docx-1-Gene_symbol
Genes (5): USP38, CHEK1, SLC9A6, CDK6, GBP1
